Gene lists read by software from the paper's tables and supplementary files (Rummagene). Names were converted to human gene symbols, whatever the organism studied; row order is not kept.

Genes (24): TIMM8A, STEEP1, GLA, UBE2A, AIFM1, AMOT, PABIR2, PSMD10, RBMX2, THOC2, RAB33A, IL13RA1, CSTF2, ACSL4, NKRF, PHF6, SLC25A5, UPF3B, SASH3, ELF4, MCTS1, CENPI, NDUFA1, NKAP
Column: HEM3-9-e70200-s005.docx-0-Supplemental_Table_4_List_of_upregulated_genes_in_the_smallest_gained_Xq21_1q27_3_region

Paper: PMC12475935
